Gene lists read by software from the paper's tables and supplementary files (Rummagene). Names were converted to human gene symbols, whatever the organism studied; row order is not kept.

Genes (122): ACD, ADM, ALDH1A1, ANGPTL6, ANKRD16, AP5B1, ARHGAP15, ATP2C1, ATP5F1A, ATXN2L, BST2, C17orf67, CARD11, CCL5, CD247, CD40, CD69, CDH13, CDKN2A, CHD8, CP, CRABP2, CTNNB1, CXCL12, CXCL9, CXCR4, D2HGDH, DAG1, DLAT, DUSP1, EBNA1BP2, ECM1, ELMO1, ELOA, ERAP2, FAF2, FAS, FECH, FZD5, GART, GEM, GNLY, GSK3B, GSTM2, HAT1, HDAC7, HLA-B, HLA-C, HLA-DMA, HLA-DPB1, HSPA4, IGF2, IL10RA, IL15, IL17D, INPP5D, INS-IGF2, IRF3, ISG20, ITK, JAK1, JUN, JUND, LAG3, LCLAT1, LRRK2, MAPK1, MFAP1, MICA, MIPEP, MMP2, MTOR, MUL1, NAT9, NCKAP1, NCSTN, NLN, NR4A2, NRIP1, P2RX7, PARP1, PHB1, PHF11, PIK3IP1, PNISR, PPP6C, PSEN1, PSMB9, PSMD7, QTGAL, QTRT1, RARRES2, RBPJ, RIPK1, ROBO3, RPA1, SETBP1, SLC25A20, SLC27A4, SND1, SNRNP70, SP140, SPATA2, SRR, SRSF1, TBCC, TES, TFIP11, TGFB1, TNFAIP3, TNFRSF10B, TNFRSF14, TNXB, TREX2, TUBB4B, TYK2, UBE2L3, VCAM1, VEGFC, WDPCP, ZAP70, ZGLP1
Column: mmc2.xlsx-S2_DisGeNET_GTEx-Gene

Genes (218): ABCB1, ACTA2, ADAM17, ADRB2, AFF3, AHCY, AHSA1, AKR1C3, ANAPC1, ANP32B, ANTXR2, ANXA1, ANXA2, ANXA5, APRT, ARG1, ARHGAP15, ARHGEF40, AUTS2, BACH2, BANK1, BCL11B, BLMH, BMS1, BMX, BNC2, BTLA, CAST, CCL5, CCR2, CCR6, CCR7, CD163, CD19, CD244, CD27, CD28, CD79A, CD84, CD86, CDK4, CDKN1A, CFH, CKAP4, CMKLR1, COLQ, CPQ, CRISPLD2, CTSG, CX3CR1, CXCL16, CYBB, CYP2E1, DIAPH1, DMXL2, DNMT1, DNMT3A, DPP4, DSC1, EDAR, EDARADD, EFHD2, ELOVL6, EMP1, ENTPD1, ERBB2, ETS1, F13A1, FAR2, FASLG, FLNB, FOXO1, GART, GNLY, GPX1, GZMA, GZMB, HAVCR2, HLA-B, HLA-DOA, HLA-E, HMOX1, HNMT, HP, HSPA9, HSPD1, ICOS, IDH1, IFNG, IL10RA, IL10RB, IL12RB1, IL15, IL18BP, IL7R, INPP5D, IRAK3, IRF1, ITGAL, ITGAM, ITK, KLRB1, KYNU, LCLAT1, LGALS1, LPP, LRPPRC, LTA, LTB, MAPK1, MAPK14, MARCO, MBTPS1, MFN2, MGLL, MIF, MMP9, MPO, MS4A1, MSC, MXRA7, MYC, MYD88, NAA16, NAA25, NAP1L1, NCAM1, NDFIP1, NELL2, NFKB1, NLRP3, NME1, NOD2, NRIP1, NSUN2, NT5E, NXT1, ORM1, P2RX7, PARP1, PDE7A, PDZK1IP1, PGD, PHGDH, PIK3CG, PIK3IP1, PLAG1, PLAUR, PRDM1, PRKRA, PROS1, PRR5L, PSAT1, PSIP1, PSMB9, PTGDR, PTGDS, PTPRK, PTTG1, QPCT, QTRT1, RAB31, RBPJ, RGCC, RNASE2, RORC, RPS20, RPS6KB1, RPSA, RUNX3, S100A12, S100A8, SATB1, SERPINB1, SERPINB8, SERPINF1, SESTD1, SETBP1, SFTPD, SLC22A4, SLC25A20, SLC38A1, SMAD7, SRSF1, ST6GAL1, STAT1, STAT2, STAT3, SYNE2, TAGAP, TAP1, TBC1D4, TCF3, TCN1, TESPA1, THBS1, TIMD4, TIMP1, TNF, TNFAIP8, TNFRSF13B, TNFRSF17, TNFRSF1B, TNFRSF25, TNFSF13B, TOX, TPM2, TPT1, TRAF3IP2, TRAT1, TRIM21, TXK, UBASH3A, VAMP3, VNN1, VPS51, ZNF365, ZNF800
Column: mmc2.xlsx-S3_DisGeNET_Peters-Gene

Genes (1456): AAGAB, AAR2, AATF, ABCA10, ABCA6, ABCA8, ABCD4, ABCF1, ABRAXAS2, ABT1, ACAD11, ACAP1, ACAP3, ACBD4, ACD, ACOT2, ACOX1, ACP2, ACP6, ACSL3, ACSS3, ACTR2, ADAMTS10, ADAMTSL2, ADM, ADO, ADORA2A, ADSL, AEBP1, AFG2A, AFG3L2, AGAP3, AGAP6, AGGF1, AGPS, AHCYL1, AIFM1, AIFM2, AIMP1, AKAP1, AKAP17A, AKAP8L, AKIRIN1, ALAS1, ALDH1A1, ALDH6A1, ALG1, ALG11, ALG3, AMT, AMY2B, ANAPC13, ANGPTL6, ANKDD1A, ANKRD13D, ANKRD16, ANKRD36, ANKRD36B, ANKRD37, ANKS3, ANKUB1, ANKZF1, ANXA2R, AP3B1, AP3M1, AP5B1, AP5M1, APEH, APEX1, APEX2, API5, APOBEC3D, APOD, APOL3, AQR, ARAP2, ARAP3, ARCN1, ARF3, ARFGAP1, ARHGAP15, ARHGAP21, ARHGAP22, ARHGAP33, ARHGAP35, ARHGEF7, ARPC4-TTLL3, ARPIN-AP3S2, ARRDC2, ASB8, ASF1A, ASH2L, ASPN, ASTE1, ATF3, ATG12, ATG16L2, ATG3, ATG4B, ATG7, ATM, ATMIN, ATP10D, ATP2A2, ATP2C1, ATP5F1A, ATP5F1B, ATP5F1C, ATP5PB, ATP5PF, ATP6V0E1, ATP6V1D, ATP9A, ATPAF1, ATXN1L, ATXN2L, ATXN3, ATXN7, ATXN7L3B, AZIN2, B2M, BABAM2, BAG5, BBC3, BCDIN3D, BCO2, BECN1, BEND3, BEX5, BGN, BHLHE22, BHLHE40, BHLHE41, BLOC1S3, BLTP2, BOC, BRCC3, BST2, BTG1, BTN2A2, BTN3A1, BYSL, BZW2, C12orf43, C12orf57, C14orf119, C16orf89, C17orf67, C1GALT1C1, C1QTNF12, C1QTNF5, C1S, C1orf35, C2, C20orf203, C22orf23, C2CD4B, C5orf22, C6orf47, C6orf62, C6orf89, C7, C7orf25, CACNB1, CANT1, CAPN12, CAPRIN2, CARD11, CBLL1, CBLN3, CCDC102A, CCDC146, CCDC154, CCDC30, CCDC43, CCDC71, CCL5, CCN1, CCN6, CCNE1, CCNJ, CCNL1, CCNL2, CCNY, CCS, CCT2, CCT5, CD247, CD40, CD69, CD7, CDC123, CDC23, CDC37, CDC42EP5, CDH13, CDHR3, CDK11A, CDK17, CDK5RAP3, CDK9, CDKN1B, CDKN2A, CEBPZ, CELSR3, CENATAC, CENPN, CENPT, CEP112, CEP131, CEP152, CEP290, CEP44, CEP57, CEP57L1, CEP95, CFAP44, CFAP45, CFAP70, CFAP91, CHAMP1, CHCHD1, CHCHD7, CHD4, CHD8, CHIC1, CHORDC1, CHP1, CHRD, CHTF8, CHUK, CHURC1, CIAO1, CIAPIN1, CIMIP2A, CLASRP, CLCN3, CLDN15, CLDN5, CLEC1A, CLEC2B, CLEC2D, CLEC4A, CLIC2, CLK1, CLP1, CLPTM1, CLPTM1L, CLPX, CLTC, CMTM3, CNIH3, CNIH4, CNOT1, CNOT11, CNOT3, CNPPD1, COA1, COA7, COIL, COL13A1, COL16A1, COL21A1, COLEC11, COLGALT2, COMMD5, COP1, COPB1, COPB2, COPG1, COPG2, COPS3, COPS4, COX10, COX20, COX5A, COXFA4L2, CP, CPLX1, CPSF2, CPSF3, CPT2, CRABP2, CREBRF, CRIP1, CRMP1, CRNKL1, CROCC, CSE1L, CSNK1E, CSNK2A1, CSNK2A3, CSTF1, CSTF2T, CTDSPL2, CTNNB1, CTR9, CUL2, CUL3, CXCL12, CXCL14, CXCL9, CXCR4, CYB561D1, CYCS, CYGB, CYP21A2, CYS1, CYTIP, D2HGDH, DAG1, DARS2, DBP, DBR1, DCAF11, DCAF7, DCLRE1A, DCN, DCTN5, DCUN1D5, DDAH2, DDB1, DDB2, DDIT3, DDX1, DDX28, DDX52, DENND4B, DEPP1, DGKE, DHDDS, DHRS7B, DHTKD1, DHX32, DHX33, DHX8, DIP2A, DIRAS3, DLAT, DLD, DLL1, DLL4, DMTF1, DNAAF2, DNAJC14, DNAJC30, DOCK6, DOLK, DPH2, DPH3, DPH7, DPT, DRD4, DRG1, DSCAML1, DSG2, DSTYK, DUSP1, DUSP2, DXO, DYNLT2, DZIP1, E2F5, E2F6, EBNA1BP2, ECHDC2, ECM1, EDA2R, EDC3, EEF2KMT, EFEMP2, EFS, EGFL8, EHD4, EID2, EIF1AD, EIF2A, EIF2S1, EIF4E2, EIF4H, EIF5, ELAC1, ELMO1, ELOA, ELP3, EMC1, EMC3, EMC6, EMP3, ENC1, ENGASE, ENO2, EPB41L4B, EPHA3, EPM2AIP1, EPOR, EPRS1, ERAL1, ERAP2, ERC1, ERLIN2, EVC2, EXD3, EXO5, EXOC8, EXOSC10, EXOSC4, EYA4, EZH1, F2R, FABP3, FADD, FAF2, FAHD1, FAM111A, FAM168B, FAM193B, FAM229A, FAM32A, FAM50A, FANCL, FARSA, FAS, FASTKD2, FASTKD3, FASTKD5, FBLN5, FBLN7, FBXL18, FBXO17, FBXO24, FBXO38, FBXO44, FBXO45, FBXW7, FCF1, FCHSD1, FECH, FEM1A, FEN1, FES, FGF14, FGF17, FGFR1OP2, FH, FITM2, FKBP8, FKBPL, FLT3LG, FLYWCH1, FMNL1, FMNL2, FMO2, FMO3, FTSJ3, FXYD2, FYN, FZD5, G3BP2, GABBR1, GAK, GART, GAS6, GATAD1, GATAD2B, GATB, GBP1, GBP4, GBP5, GCC1, GCDH, GCOM1, GDE1, GDF15, GDI1, GDI2, GDPD3, GEM, GEMIN6, GEMIN7, GET3, GFM1, GGT7, GHITM, GIMAP5, GLRX3, GLT8D2, GLYR1, GMPR2, GNE, GNLY, GNPNAT1, GNRH1, GOLGA8N, GOSR1, GPATCH3, GPATCH4, GPHN, GPN1, GPN2, GPSM1, GRAMD2B, GRIN3B, GRSF1, GRWD1, GSDMD, GSK3B, GSPT1, GSPT2, GSR, GSTM2, GTF2E1, GTF3C4, GTF3C6, GUK1, H1-0, H2AC18, H2AC19, H2BC18, H2BC21, H2BC5, HACD2, HACE1, HADH, HADHB, HARBI1, HAT1, HAUS7, HBA1, HBA2, HBB, HCCS, HDAC2, HDAC7, HENMT1, HFE, HGF, HIF1AN, HK1, HLA-B, HLA-C, HLA-DMA, HLA-DPB1, HLA-F, HLX, HMBOX1, HMGCR, HMGN4, HMOX2, HNRNPA3, HNRNPH1, HNRNPUL2, HOMEZ, HPS6, HSD17B7, HSF4, HSPA4, HSPA6, HTRA1, HYI, HYLS1, IARS2, ICMT, IDI2, IDUA, IER5L, IFI27L2, IFI44, IFITM1, IFT70A, IGF2, IGIP, IKBKB, IL10RA, IL15, IL17D, ILF2, IMMT, INKA2, INPP5D, INPP5E, INS-IGF2, INTS5, INVS, IPO4, IRF2BP2, IRF3, ISG20, ISLR, ITGA10, ITGBL1, ITK, ITM2A, JAGN1, JAK1, JDP2, JMJD4, JMJD7-PLA2G4B, JPT2, JUN, JUND, KAT2A, KATNBL1, KAZN, KBTBD4, KBTBD6, KCNRG, KCTD2, KCTD20, KDM3B, KHDC4, KIAA1328, KIAA1755, KIAA2013, KIF1C, KIF7, KIFBP, KLC1, KLF2, KLF6, KLHDC1, KLHDC10, KLHL11, KLHL18, KLHL27, KLRD1, KMT5C, KNSTRN, KPNA2, KPNA4, KPNA5, KRABD5, KTI12, L3MBTL4, LAG3, LANCL2, LARP1, LBHD1, LCAT, LCLAT1, LCMT2, LEMD2, LENG8, LIME1, LLPH, LMNB1, LMO3, LOC730098, LRRC37A3, LRRC37B, LRRC47, LRRC70, LRRC75B, LRRC8D, LRRK2, LRRN4CL, LSMEM1, LSP1, LTBP2, LTBP3, LTBP4, LUC7L, LUC7L3, LUM, LUZP1, LY6G5B, LYSET, MACIR, MACROH2A2, MAD2L1BP, MAFK, MAIP1, MAK16, MAN2C1, MANSC1, MAP10, MAP3K7CL, MAP4K5, MAPK1, MAPK8IP3, MARS2, MAX, MCAT, MCM3, MCTS1, MDH1, MDH2, MDK, ME2, MEAK7, MED1, MED18, MED19, MED20, MEF2B, MEGF6, MEI1, METAP2, METTL13, METTL17, METTL2A, METTL2B, MFAP1, MFAP2, MFAP3, MFAP4, MFRP, MGP, MIA3, MIB2, MICA, MICALL2, MICU3, MIEF1, MIPEP, MITD1, MLEC, MLYCD, MMAA, MMADHC, MMGT1, MMP2, MMP23B, MMRN2, MMUT, MNS1, MOB4, MOCS3, MON1B, MORC4, MOV10, MPHOSPH10, MPZL2, MRC2, MRM2, MRM3, MRPL13, MRPL15, MRPL3, MRPL35, MRPL36, MRPL44, MRPL45, MRPL46, MRPS10, MRPS11, MRPS12, MRPS16, MRPS17, MRPS18B, MRPS18C, MRPS2, MRPS22, MRPS23, MRPS33, MRPS35, MS4A14, MS4A7, MSANTD4, MSL3B, MSMP, MSRB1, MTCH2, MTF1, MTF2, MTIF2, MTNAP1, MTOR, MTRES1, MTRR, MUC20, MUL1, MX2, MXD1, MXRA8, MYBL1, MYCT1, MYO15A, MYO15B, MYO9B, MYORG, N4BP2L1, NAA20, NAALAD2, NACA, NACC1, NANP, NAPB, NARS1, NAT9, NCKAP1, NCKIPSD, NCOA4, NCSTN, NDC1, NDUFAB1, NDUFAF1, NDUFB5, NDUFB6, NDUFC2, NDUFS1, NEFH, NEGR1, NEIL1, NENF, NFKBID, NFU1, NHLRC1, NIF3L1, NIP7, NIPA2, NKAPL, NKTR, NLN, NLRC5, NLRX1, NME3, NME6, NMNAT1, NOA1, NOL11, NOMO1, NOMO3, NOP14, NOP9, NOPCHAP1, NOX4, NPDC1, NPHP3, NPIPB11, NPIPB13, NPIPB3, NPIPB6, NPIPB9, NPRL2, NR1D1, NR4A1, NR4A2, NRBF2, NRIP1, NSF, NSUN4, NSUN6, NTM, NUDT17, NUDT19, NUP37, NUP62, NUP88, NUP93, ODC1, ODF2L, OGDH, OGFR, OPA3, ORMDL2, OSBP, OSBPL11, OSBPL7, OSGEP, OVGP1, OXER1, P2RX7, P3H1, P3H3, PABPN1, PAGR1, PAICS, PAIP2, PAK1IP1, PAN2, PARP1, PARP10, PARP12, PARP14, PARP2, PARS2, PATL2, PAXBP1, PAXX, PBDC1, PCDH9, PCDHA1, PCDHA10, PCDHA11, PCDHA12, PCDHA13, PCDHA2, PCDHA3, PCDHA4, PCDHA5, PCDHA6, PCDHA7, PCDHA8, PCDHA9, PCDHAC1, PCDHAC2, PCDHB10, PCDHB14, PCDHB16, PCDHB2, PCDHB4, PCDHB7, PCDHB9, PCNX2, PCOLCE, PDCD1LG2, PDCD2, PDCD6, PDE12, PDE1A, PDE1C, PDGFRL, PDHB, PDHX, PDZD7, PER1, PEX11A, PEX11B, PFDN5, PGAM1, PGAM4, PGBD4, PGRMC2, PHAX, PHB1, PHC1, PHF1, PHF11, PHF23, PHLDA3, PI16, PIDD1, PIGM, PIGS, PIK3IP1, PIK3R4, PIP4K2C, PJVK, PLA2G4B, PLAA, PLAC9, PLAGL2, PLCG1, PLEKHA1, PLEKHA8, PLEKHB2, PLGLB1, PLGLB2, PLK2, PLPP6, PLRG1, PLSCR4, PLXDC1, PLXNA3, PML, PNISR, PNN, PNO1, PODN, POFUT2, POLE3, POLM, POLR1A, POLR1B, POLR1F, POLR2D, POLR3B, POMT1, POP1, POP4, POU2F1, POU6F1, PPCS, PPIL1, PPM1G, PPOX, PPP1CA, PPP1R3D, PPP1R8, PPP3CC, PPP6C, PRDM4, PRDM5, PREP, PREX2, PRKAG1, PRKAR2A, PRKD2, PRMT5, PRMT6, PRORP, PRPF19, PRPF39, PRPF6, PRRX1, PRSS53, PSEN1, PSKH1, PSMA1, PSMA2, PSMA4, PSMA5, PSMB2, PSMB5, PSMB6, PSMB9, PSMC2, PSMD1, PSMD12, PSMD14, PSMD7, PSMD8, PSME3, PTCHD4, PTGFR, PTN, PTRH2, PUF60, PYHIN1, QNG1, QRSL1, QTGAL, QTRT1, RAB24, RAB3IL1, RAB7A, RABL3, RADX, RALGAPB, RAMAC, RAN, RANBP6, RAPGEF3, RAPGEF5, RARRES2, RASA2, RASAL3, RASGRF2, RASGRP1, RASSF1, RBBP4, RBM12, RBM15B, RBM33, RBM5, RBM6, RBPJ, REC8, REST, RETREG2, RETSAT, RFT1, RFX3, RGP1, RGS1, RGS11, RHBDF1, RHPN1, RIC8A, RICTOR, RIMKLB, RIOK2, RIOX1, RIPK1, RLF, RMP24, RNF112, RNF121, RNF123, RNF139, RNF166, RNF20, RNF26, RNF6, RNLS, RNPC3, ROBO3, RPA1, RPL10, RPL13, RPL18, RPL21, RPL34, RPL35, RPL35A, RPL7L1, RPP25L, RPS11, RPS15, RPS19, RPS6, RPUSD2, RRAGA, RRM1, RRP15, RRS1, RTCB, RTL10, RTL6, RTN3, RUNDC1, RUVBL1, SACM1L, SAFB2, SAP25, SAXO4, SCAMP3, SCARF2, SCN2A, SCO1, SDAD1, SDCCAG8, SDR39U1, SEC23B, SENP3, SEPHS2, SERHL2, SETBP1, SETD5, SF3B4, SFI1, SFRP2, SFSWAP, SFT2D3, SH2D2A, SHFL, SHISA3, SHOC2, SIN3B, SLC12A4, SLC15A3, SLC25A20, SLC25A23, SLC25A29, SLC25A44, SLC26A6, SLC27A4, SLC2A3, SLC30A6, SLC31A1, SLC35A2, SLC35A4, SLC35C1, SLC35E1, SLC38A6, SLC39A9, SLC4A1AP, SLC61A1, SLC6A1, SLCO4A1, SLFN11, SMARCA5, SMC3, SMCR8, SMG8, SMG9, SMPD3, SMPD4, SMU1, SNAP29, SND1, SNIP1, SNRNP70, SNRPA1, SNRPB2, SNX2, SNX4, SOCS6, SOCS7, SOX17, SP100, SP140, SP140L, SPATA18, SPATA2, SPATA21, SPATA7, SPEF2, SPG7, SPRING1, SPRTN, SPRY1, SPTY2D1, SRGAP2, SRGAP2B, SRGAP2C, SRP72, SRPRB, SRR, SRRD, SRRM1, SRSF1, SRSF5, SSBP4, SSPN, STARD10, STARD3, STARD7, STC1, STEAP2, STEEP1, STOML2, STRADA, STRAP, STRBP, STX16, STX4, SUGP2, SUMO2, SUPT16H, SYNCRIP, TACO1, TAF1D, TAMALIN, TAS2R20, TATDN1, TATDN3, TAX1BP1, TBCC, TBX19, TCF4, TCIM, TCIRG1, TCP10L, TENM1, TENT4A, TES, TEX261, TFAM, TFB2M, TFCP2, TFIP11, TGFB1, TGFBRAP1, THAP11, THBS3, THOC1, THUMPD2, THUMPD3, TIAL1, TIGD6, TIMCC, TIMM17A, TIMM23, TIPRL, TIRAP, TM2D2, TM9SF1, TM9SF2, TMC8, TMCO1, TMEM102, TMEM116, TMEM127, TMEM164, TMEM176A, TMEM177, TMEM184C, TMEM185B, TMEM186, TMEM192, TMEM200B, TMEM209, TMEM243, TMEM53, TMEM63A, TMX2, TNFAIP3, TNFRSF10B, TNFRSF14, TNPO3, TNXB, TOE1, TOMM70, TOP3B, TOR1A, TOR1B, TP53RK, TPMT, TRAF1, TRAF5, TRAPPC2, TRAPPC4, TREX2, TRIM22, TRIM4, TRIM73, TRIP12, TRMT10C, TRMT5, TRMT6, TRO, TRUB2, TSFM, TSHZ2, TSHZ3, TSN, TSNAXIP1, TSPYL1, TSPYL5, TSR1, TST, TTC1, TTC14, TTI1, TTI2, TTLL12, TTLL3, TUBA1C, TUBB1, TUBB4B, TUBE1, TUFM, TULP3, TVP23C, TVP23C-CDRT4, TWNK, TXNDC9, TYK2, TYW2, UBA7, UBAP1L, UBC, UBE2B, UBE2L3, UBE3C, UBLCP1, UBQLN2, UCKL1, UMPS, UNC119B, UQCC4, UQCRFS1, URB2, USP10, USP19, USP36, USP38, USP5, USP9X, UTP11, UTP14A, UTP14C, UTP15, UTP23, UTP25, UTP3, VAC14, VANGL1, VAPB, VCAM1, VCP, VCPIP1, VEGFC, VGLL4, VIRMA, VKORC1L1, VMA12, VPS18, VPS25, VPS26C, VPS33A, VPS35, VPS4B, VTA1, VWCE, WAPL, WASHC5, WDPCP, WDR12, WDR3, WDR46, WDR82, WNT11, WSB1, WSB2, XRCC3, XRCC5, XRCC6, XRN2, YIPF5, YKT6, YPEL3, YTHDF2, YTHDF3, YWHAB, YWHAG, ZAP70, ZBED1, ZBTB24, ZBTB3, ZBTB39, ZBTB42, ZBTB6, ZBTB9, ZC3H13, ZC3H4, ZC3H6, ZC3HC1, ZCCHC3, ZDHHC5, ZFP3, ZFP36L1, ZGLP1, ZIK1, ZMAT2, ZMAT3, ZMYND10, ZNF134, ZNF160, ZNF200, ZNF213, ZNF224, ZNF239, ZNF251, ZNF266, ZNF268, ZNF276, ZNF281, ZNF408, ZNF41, ZNF445, ZNF483, ZNF490, ZNF511, ZNF518B, ZNF519, ZNF540, ZNF549, ZNF551, ZNF571, ZNF587B, ZNF621, ZNF622, ZNF629, ZNF669, ZNF676, ZNF680, ZNF689, ZNF692, ZNF696, ZNF697, ZNF747, ZNF76, ZNF778, ZNF789, ZNF83, ZNF830, ZNF841, ZNF91, ZNHIT2, ZRSR2, ZSCAN29, ZSWIM1, ZW10
Column: mmc2.xlsx-S4_Pathways_GTEx-GTEx_Genes

Genes (1466): AARS1, ABCA6, ABCB1, ABCC3, ABCE1, ABCF1, ABCF2, ABHD16A, ABHD3, ABHD5, ABI3, ABLIM1, ABR, ABTB3, ACAA2, ACADM, ACADVL, ACKR3, ACOT9, ACSL1, ACTA2, ACTN4, ACVR2A, ADAM17, ADAMTSL4, ADAP2, ADAR, ADCY9, ADGRG1, ADGRG3, ADGRG5, ADGRL1, ADHFE1, ADK, ADORA2A, ADPRM, ADRB2, ADSL, AFF3, AFG3L2, AGAP1, AGFG1, AGMAT, AGO4, AGPAT2, AGPAT3, AGPAT4, AGPAT5, AHCY, AHNAK, AHSA1, AIRIM, AK5, AKAP13, AKAP7, AKIRIN2, AKR1B1, AKR1C3, AKTIP, ALG13, ALG8, ALKBH2, ALOX5AP, ANAPC1, ANAPC16, ANG, ANKRD13A, ANKRD22, ANKRD46, ANKS1A, ANP32B, ANTXR2, ANXA1, ANXA2, ANXA2R, ANXA4, ANXA5, AOAH, APBA2, APEX1, APH1B, APLP2, APMAP, APOBEC3C, APOBEC3G, APOBEC3H, APRT, ARF3, ARG1, ARHGAP15, ARHGAP19, ARHGAP24, ARHGAP26, ARHGAP32, ARHGEF18, ARHGEF40, ARMCX2, ARRB1, ARSG, ASCL2, ASGR2, ATAD1, ATF3, ATF7IP2, ATG7, ATIC, ATL3, ATM, ATOSB, ATP1B3, ATP2B4, ATP5MC1, ATP5MC2, ATP5MG, ATP6V0E2, ATXN1, AUTS2, AXIN2, B3GALT2, B3GAT1, B4GALT5, BACH2, BAG3, BANK1, BATF, BCAS4, BCCIP, BCKDHB, BCL11A, BCL11B, BCL6, BCL9, BCS1L, BEX2, BHLHE40, BIN1, BIVM, BLK, BLMH, BLOC1S1, BMS1, BMX, BNC2, BNIP3, BOD1, BPI, BRIX1, BTLA, BTN3A1, BYSL, BZW2, C12orf57, C12orf75, C1QBP, C1QTNF6, C1orf162, C1orf21, C1orf216, C3AR1, C3orf62, CACNA2D2, CACYBP, CALCOCO1, CALML4, CAMK4, CAPN2, CAPNS1, CAST, CBLL1, CBY1, CCDC170, CCDC34, CCDC50, CCDC57, CCL5, CCNB1IP1, CCNC, CCR2, CCR6, CCR7, CCR9, CCT2, CCT3, CCT4, CCT6A, CCT7, CCT8, CD151, CD163, CD19, CD22, CD244, CD248, CD27, CD28, CD300C, CD37, CD3D, CD3E, CD5, CD58, CD63, CD7, CD70, CD72, CD79A, CD79B, CD84, CD86, CD8B, CD96, CDC14B, CDC16, CDC42EP4, CDCA7L, CDK14, CDK4, CDK6, CDKN1A, CDKN1C, CEBPA, CELA1, CEP135, CEP41, CEP83, CEPT1, CERS6, CFAP410, CFAP68, CFH, CFLAR, CHCHD10, CHI3L2, CHMP7, CHN1, CHORDC1, CIAPIN1, CKAP4, CLDND2, CLEC2D, CLEC4E, CLIC1, CLNS1A, CLPP, CLSTN3, CMKLR1, CMSS1, CMTM3, CMTM8, CNN3, CNOT7, COBLL1, COLGALT2, COLQ, CPA5, CPEB3, CPM, CPNE8, CPQ, CPT1A, CR2, CREB3L2, CRELD1, CRIP1, CRISPLD2, CRLF3, CSF1R, CSNK2A2, CSRP1, CST7, CSTF3, CTNNA1, CTPS1, CTPS2, CTSC, CTSD, CTSG, CTSL, CTSW, CUTA, CX3CR1, CXCL16, CXCR5, CXCR6, CXXC5, CYB561, CYB561A3, CYB5A, CYBB, CYCS, CYFIP1, CYP1B1, CYP2E1, CYP2J2, CYP4F22, CYSTM1, DAAM2, DAP3, DBP, DCAF4, DCK, DCXR, DDX1, DDX10, DDX18, DDX21, DDX31, DDX47, DDX55, DEDD, DEFA4, DENND11, DENND1A, DENND2D, DENR, DGKA, DGKG, DHPS, DHRS9, DHX15, DIAPH1, DIMT1, DKC1, DLGAP4, DMAC1, DMXL2, DNAJA3, DNASE1L3, DNMT1, DNMT3A, DNPH1, DOCK10, DOK2, DOLPP1, DPH2, DPH5, DPP4, DPPA4, DPYSL2, DRAXIN, DRC9, DSC1, DSC2, DUSP10, DUSP18, DUSP3, DUSP5, DYNLT1, DYRK2, DYSF, DZIP3, E2F2, E2F5, EBAG9, EBF1, EBP, EBPL, ECRG4, EDAR, EDARADD, EEF1AKMT1, EEF1B2, EEF2, EEIG1, EFHD1, EFHD2, EFNA1, EHD4, EI24, EIF2A, EIF2AK3, EIF2D, EIF2S3, EIF3D, EIF3E, EIF3G, EIF3H, EIF3L, EIF3M, EIF4A2, EIF4A3, EIF4B, EIF4EBP2, EIF4G3, ELF4, ELOVL4, ELOVL6, ELP2, EML4, EMP1, EMP3, ENDOD1, ENOSF1, ENPP4, ENTPD1, ENTR1, EOMES, EPB41L4A, EPG5, EPHA1, EPHA4, EPHX2, EPM2A, EPRS1, ERBB2, ERCC6L2, ERGIC1, ERGIC3, ESYT1, ETFDH, ETS1, ETV6, EVL, EWSR1, EXOSC2, EXOSC5, EXOSC8, F13A1, F2R, F5, FAM117B, FAM13A, FAM220A, FAM241B, FAM43A, FAM50B, FAM53B, FANCA, FAR2, FARSB, FASLG, FASTKD4, FBL, FBLN2, FBXL5, FBXO10, FBXO15, FBXO6, FCGBP, FCGR1A, FCGR2B, FCMR, FCRL6, FCRLA, FEZ1, FGF9, FGFBP2, FGL2, FGR, FHIP1B, FHOD1, FKBP11, FKBP4, FLNB, FLT3LG, FLVCR2, FOXD2, FOXJ3, FOXO1, FRMD3, FUCA2, FUT8, FXR1, GAB3, GABARAPL1, GAL3ST4, GALC, GALNT10, GAMT, GAR1, GARRE1, GART, GAS7, GBA1, GBP1, GBP5, GCNT1, GDE1, GDPD5, GEMIN4, GFI1, GIMAP5, GIMAP7, GK5, GLA, GLIPR2, GLMN, GNG2, GNG7, GNGT2, GNL3, GNLY, GNPTAB, GNS, GOLGA3, GOLM1, GORASP2, GP6, GPA33, GPATCH4, GPR137B, GPR141, GPR18, GPR68, GPX1, GPX7, GRAMD2B, GRAP, GRB10, GRPEL2, GRWD1, GSPT2, GSTO1, GTF3A, GTPBP3, GTPBP4, GUSB, GYG1, GYPE, GZMA, GZMB, GZMH, H3C10, HACD3, HADH, HAPLN3, HAVCR2, HDAC1, HDAC2, HDHD5, HEMK2, HERPUD2, HIBADH, HIC2, HIVEP2, HK3, HLA-B, HLA-DOA, HLA-DOB, HLA-E, HLTF, HMCES, HMGB2, HMGN1, HMOX1, HNMT, HNRNPA0, HNRNPD, HNRNPDL, HNRNPH1, HNRNPH3, HNRNPM, HOOK1, HP, HSD17B8, HSF2, HSP90AB1, HSP90B1, HSPA6, HSPA8, HSPA9, HSPD1, HSPE1, HSPH1, HVCN1, HYCC2, IARS1, ICAM4, ICE2, ICOS, ID2, ID3, IDH1, IDS, IFI30, IFIT3, IFNG, IFT38, IFT74, IGFBP3, IGFBP7, IGIP, IGLL1, IL10RA, IL10RB, IL12RB1, IL15, IL18BP, IL1R2, IL27RA, IL7R, ILF2, ILK, IMP3, IMPDH2, INPP5D, INPPL1, IPCEF1, IPO11, IPO4, IRAK3, IRF1, IRF8, IRF9, ITFG2, ITGA2B, ITGA6, ITGAL, ITGAM, ITGB1, ITK, ITM2A, ITM2C, ITPKB, ITPRIP, JAKMIP1, JCHAIN, KANSL2, KAT2A, KCNG1, KDM1A, KDSR, KIAA0319L, KIAA0586, KIF13B, KIF1B, KIF5C, KLF10, KLF11, KLF12, KLF4, KLF6, KLHL3, KLHL34, KLHL6, KLRB1, KLRD1, KLRF1, KRI1, KYNU, LAGE3, LAIR2, LAMP5, LAPTM4B, LARP1B, LARP4, LARS1, LARS2, LAT, LBH, LCK, LCLAT1, LCMT2, LDHB, LDLRAP1, LEF1, LEO1, LEPROTL1, LGALS1, LGALS3BP, LGALSL, LGMN, LGR6, LHFPL2, LIG1, LILRA5, LILRB1, LINGO2, LMNA, LOXL3, LPAR6, LPCAT1, LPGAT1, LPP, LRPPRC, LRRC8C, LRRFIP2, LRRN3, LSM2, LSM4, LSM5, LTA, LTB, LTBP3, LTV1, LUC7L, LUC7L3, LY9, LYPD2, LYRM4, MACROH2A2, MAD2L2, MAF, MAFB, MAGED1, MAGEE1, MAK16, MAL, MAML2, MAN1C1, MAP3K3, MAP3K4, MAP3K5, MAP3K7CL, MAPK1, MAPK14, MAPKAPK3, MARCHF1, MARCHF3, MARCO, MARS2, MATN2, MBOAT1, MBTPS1, MCCC1, MCEMP1, MCOLN2, MCUB, MEGF9, MEOX1, METAP2, METRNL, METTL1, METTL25, MFGE8, MFN2, MFNG, MGAM, MGLL, MGST3, MIF, MIS12, MMP28, MMP9, MOAP1, MORC2, MPHOSPH10, MPHOSPH9, MPO, MR1, MRI1, MRM3, MRPL24, MRPL3, MRPL35, MRPL45, MRPS18B, MRPS26, MRPS27, MRPS31, MRPS33, MRPS9, MRTO4, MS4A1, MS4A4A, MS4A6A, MSC, MSH2, MSH6, MT1A, MT1E, MTA3, MTERF3, MTHFD1L, MTR, MTRF1, MTRFR, MTSS1, MTUS1, MVP, MXRA7, MYC, MYD88, MYL6, MYOF, MZB1, MZF1, NAA16, NAA25, NACA, NACC2, NAGA, NAP1L1, NARS2, NAT10, NBEA, NBEAL2, NCAM1, NCBP2, NCEH1, NCR1, NDFIP1, NDST1, NEDD9, NELL2, NET1, NFKB1, NGDN, NGLY1, NIBAN2, NIBAN3, NIFK, NIN, NIPAL3, NKG7, NKRF, NLRC5, NLRP12, NLRP3, NME1, NME8, NMT2, NMUR1, NOA1, NOB1, NOC3L, NOD2, NOG, NOL11, NOL6, NOL8, NOLC1, NONO, NOP2, NOP53, NOP56, NOP58, NOSIP, NPAT, NPC1, NPC2, NPM3, NREP, NRG1, NRIP1, NRROS, NSG1, NSMCE1, NSUN2, NSUN5, NSUN6, NT5E, NUAK1, NUCB2, NUCLEOLIN, NUDT9, NUP107, NUP160, NUP62, NUP88, NXT1, OAS1, OASL, OBSCN, OCIAD1, OCIAD2, OGDH, OPN3, ORC5, ORM1, OSBPL10, OSBPL5, OXCT1, OXNAD1, P2RX1, P2RX5, P2RX7, P2RY10, PACSIN1, PADI4, PAFAH1B3, PAG1, PAICS, PAK1IP1, PALLD, PAM, PAPSS2, PAQR4, PAQR8, PARM1, PARP1, PARP14, PARP3, PARP8, PARP9, PASK, PCBD1, PCED1B, PCNX1, PCSK5, PDCD2L, PDCD4, PDCL3, PDE3B, PDE7A, PDE9A, PDGFD, PDGFRB, PDIA5, PDK4, PDZD4, PDZK1IP1, PEBP1, PFAS, PFKFB2, PFKFB4, PGD, PGRMC2, PHC2, PHF14, PHGDH, PHTF1, PIGN, PIGP, PIK3C2B, PIK3CG, PIK3IP1, PITPNC1, PJA1, PKIA, PLAAT3, PLAAT4, PLAC8, PLAG1, PLAUR, PLBD1, PLCB2, PLCG1, PLEK, PLEKHB1, PLEKHF1, PLIN2, PLOD1, PLOD3, PLPP5, PLXDC2, PMEPA1, PNN, PNOC, PNPLA6, PNPO, PODXL2, POLE3, POLG2, POLR1C, POLR1E, POLR3H, POLRMT, POU2AF1, PPA1, PPAN, PPAT, PPIL1, PPIL3, PPP1R3E, PPP2R2B, PPP2R5C, PPRC1, PPWD1, PRDM1, PRDM8, PRF1, PRIM1, PRKACB, PRKCA, PRKRA, PRMT1, PRMT3, PRMT6, PROS1, PRPF19, PRPSAP2, PRR5L, PRRG4, PRSS23, PRXL2A, PSAT1, PSIP1, PSMB9, PTGDR, PTGDS, PTGER2, PTK2B, PTP4A2, PTPN13, PTPN7, PTPRK, PTTG1, PUM3, PUS1, PUS7, PVRIG, PYHIN1, QPCT, QSOX1, QSOX2, QTRT1, RAB11FIP5, RAB24, RAB27A, RAB29, RAB31, RAB37, RABGGTB, RACK1, RAD54B, RALA, RALGDS, RAP1GAP2, RAP2A, RAPGEF6, RASGRP1, RASGRP2, RASGRP3, RASSF1, RASSF4, RBFA, RBL2, RBM11, RBM14, RBM17, RBM26, RBPJ, RCAN2, RCAN3, RCL1, RCN2, RDH14, REPS2, RETREG1, RETREG2, RGCC, RHOC, RIMOC1, RIOK1, RIOK2, RIPK2, RIPK3, RNASE2, RNF144A, RNMT, ROPN1L, RORC, RPAIN, RPAP2, RPF2, RPL11, RPL13, RPL17, RPL18, RPL19, RPL22, RPL27A, RPL28, RPL30, RPL35, RPL36, RPL4, RPL5, RPL8, RPLP0, RPP21, RPP40, RPS13, RPS14, RPS16, RPS18, RPS2, RPS20, RPS23, RPS29, RPS4X, RPS6, RPS6KA1, RPS6KB1, RPSA, RPSA2, RPUSD2, RPUSD4, RRAS, RRP15, RRP1B, RRS1, RSL1D1, RTL10, RUNX3, RUSF1, RUVBL1, RXYLT1, S100A10, S100A12, S100A8, S1PR5, SAAL1, SAE1, SALL2, SAMD9L, SARAF, SATB1, SCD, SCIMP, SCML1, SEH1L, SEL1L3, SELENOH, SEPHS1, SEPTIN1, SEPTIN6, SEPTIN9, SERBP1, SERINC5, SERPINB1, SERPINB6, SERPINB8, SERPINE2, SERPINF1, SERTAD2, SESN1, SESTD1, SET, SETBP1, SFTPD, SFXN2, SFXN4, SGPL1, SH2D1B, SH2D2A, SH2D3A, SH3BGRL3, SH3BP2, SH3BP5L, SH3PXD2A, SH3YL1, SHISAL2A, SHMT2, SIAH2, SIRPG, SIRT4, SLAIN1, SLAMF6, SLAMF7, SLC16A10, SLC1A7, SLC20A1, SLC22A15, SLC22A4, SLC25A15, SLC25A20, SLC26A6, SLC26A8, SLC27A3, SLC31A1, SLC31A2, SLC38A1, SLC38A11, SLC39A1, SLC49A4, SLC4A4, SLC75A1, SLC7A6, SLC7A7, SLC8B1, SLC9A9, SLCO3A1, SLCO4C1, SLFN11, SLFN13, SLITRK4, SMAD7, SMARCA1, SMARCAD1, SMARCC1, SMARCD3, SMCO4, SMDT1, SMIM11, SMIM14, SNRPF, SNRPN, SNTB2, SNU13, SNX11, SORCS3, SORT1, SOX13, SOX8, SPECC1L, SPIB, SPOCK2, SPON1, SPON2, SPPL2A, SPRY1, SPTBN1, SRBD1, SREBF1, SRFBP1, SRM, SRPK1, SRPRB, SRRM1, SRSF1, SRSF5, SRSF6, SSBP4, SSH1, ST13, ST6GAL1, ST6GALNAC6, STARD3NL, STAT1, STAT2, STAT3, STIP1, STK26, STMN1, STOM, STRBP, STX11, STX6, SUMF2, SUPT3H, SURF6, SUSD1, SUSD3, SYNE2, SYPL1, SYT11, TADA3, TAF4, TAGAP, TAGLN, TAP1, TARBP1, TASP1, TBC1D2, TBC1D31, TBC1D4, TBCB, TBXAS1, TC2N, TCEA2, TCEA3, TCERG1, TCF3, TCF4, TCF7, TCIRG1, TCL1A, TCN1, TCN2, TCTA, TCTN1, TCTN3, TDP1, TENT5A, TESPA1, TEX10, TFAM, TFB2M, TGDS, TGFBR2, TGFBR3, THAP11, THBS1, THEM6, THNSL1, THOC1, TIGD7, TIGIT, TIMD4, TIMM21, TIMM9, TIMP1, TIPARP, TK2, TLE2, TLN1, TLR10, TMBIM1, TMEM123, TMEM131L, TMEM156, TMEM204, TMEM209, TMEM220, TMEM230, TMEM243, TMEM255A, TMEM263, TMEM42, TMEM8B, TMEM97, TMTC1, TMX4, TNF, TNFAIP6, TNFAIP8, TNFRSF13B, TNFRSF17, TNFRSF1B, TNFRSF21, TNFRSF25, TNFSF13B, TNIP3, TOMM20, TOMM70, TOP1MT, TOP2B, TOX, TP53I11, TP53I3, TPM2, TPP2, TPST1, TPT1, TRA2B, TRAF3IP2, TRAF5, TRAFD1, TRAP1, TRAPPC6A, TRAT1, TRIB1, TRIB2, TRIM21, TRIM28, TRIM38, TRIM44, TRIM69, TRMT112, TRMT13, TRMT5, TSEN2, TSGA10, TSHZ2, TSPAN13, TSPAN17, TSPAN2, TSPAN3, TSPO, TSPYL2, TSPYL5, TSR1, TTC16, TTC27, TTC3, TTC38, TTC39B, TTLL3, TTYH3, TUT1, TUT4, TXK, TXNDC5, TYSND1, U2AF1L4, UBA52, UBAC1, UBAP2, UBASH3A, UBE2D2, UBE2F, UBE2G2, UBIAD1, UBR2, UBTF, UBXN1, UFM1, UPP1, UQCC1, URI1, USF1, USP11, USP13, USP3, USP4, USP44, USP47, UTP14A, UTP4, UXT, VAMP3, VAMP5, VARS1, VAV3, VCAN, VCL, VEGFB, VIM, VIPR1, VNN1, VOPP1, VPREB3, VPS33A, VPS51, VRK1, VSIG4, WARS1, WBP1L, WDFY2, WDR1, WDR12, WDR4, WDR59, WDR74, WDR75, WDR89, WIPI1, WRN, XPO4, YIPF1, YPEL1, YTHDC1, YTHDF1, ZBED5, ZBP1, ZBTB25, ZCCHC7, ZDHHC9, ZEB1, ZEB2, ZFAND1, ZMYND19, ZNF10, ZNF101, ZNF121, ZNF135, ZNF146, ZNF154, ZNF175, ZNF189, ZNF22, ZNF234, ZNF239, ZNF256, ZNF260, ZNF30, ZNF302, ZNF329, ZNF337, ZNF365, ZNF385A, ZNF428, ZNF439, ZNF470, ZNF480, ZNF529, ZNF544, ZNF548, ZNF550, ZNF567, ZNF573, ZNF581, ZNF671, ZNF683, ZNF706, ZNF721, ZNF800, ZNF827, ZNF830, ZNHIT6, ZRANB2, ZSCAN18, ZSWIM8, ZZZ3
Column: mmc2.xlsx-S5_Pathways_Peters-Peters_genes

Genes (20): ARF3, ATP9A, CCT5, CXCR4, DSG2, EBNA1BP2, EPB41L4B, FEN1, GART, GSPT1, ITM2A, KPNA2, MMUT, MPZL2, OSBP, PGRMC2, PML, RAN, SYNCRIP, TSPYL5
Column: mmc2.xlsx-S6_USS_overlap-GTEx

Genes (23): ARF3, CCR7, CTSL, DNMT1, EFHD2, EIF4A3, FCMR, GART, GSTO1, IFI30, IL27RA, KYNU, MVP, MYD88, PDZK1IP1, PRMT1, RAB31, S100A12, S100A8, SERPINB1, STAT3, TNFRSF21, UPP1
Column: mmc2.xlsx-S6_USS_overlap-Peters

Paper: PMC12301734
